Paper: PMC13616248
Source: Rummagene, which extracts columns of genes from supplementary tables. Genes are given as human symbols even where the study used another organism, and not in the table's order.

Column: ADVS-9999-e77895-s001.xlsx-Matrisome-sorted-Gene_names
Genes (181): GPC1, TIMP2, CTSD, ANXA4, LTBP4, EPYC, SPARC, BMP1, ANXA6, LAMB1, AHSG, COL3A1, CILP2, GREM1, TGFB2, MATN1, WNT11, COL7A1, FBN2, COL9A3, COL6A1, HCFC1, SPAM1, S100A11, SULF2, DCN, LOXL4, CTSH, MATN4, GPC4, SERPINA1, S100A1, LTBP2, LAMA4, CTSS, PTN, HAPLN1, COL12A1, SERPINH1, COMP, COL15A1, ANXA5, S100B, FMOD, SPON1, COL6A2, SERPINB1, AMBP, FBN1, PLXNB2, CTSK, EMILIN1, CTSL, COL4A2, COL1A1, TGFBI, MATN3, TGFB1, PLOD1, FSTL1, FN1, FGF2, SERPINE2, COL8A1, THBS2, SFRP5, TIMP3, ITIH4, LAMB2, ASPN, LMAN1, LUM, CSPG4, COL16A1, COL11A1, C1QTNF5, COL4A5, NID2, CRELD1, SRPX2, PXDN, COL11A2, CTSC, BGN, CTHRC1, THSD4, MMP14, FGA, COL14A1, HSPG2, SMOC2, S100A2, CLEC3A, TLL1, HTRA1, S100A13, ANXA7, INS, COL6A5, SERPINB6, WNT8B, CTSA, COL1A2, MXRA5, MMP2, GAS6, ANXA11, THBS4, SERPINE1, COL5A1, MFAP2, HAPLN3, ANXA8, PRG4, AEBP1, CHADL, COL5A2, LOXL3, LRG1, LOXL2, SERPINC1, FGB, IGFBP5, TNFAIP6, S100A4, ADAMTSL4, CTSW, GDF15, MFAP4, OGN, ANXA2, FGG, MATN2, COL9A2, EDIL3, PLXDC2, FAM20B, VCAN, GPC6, ECM2, CTSF, HPX, COL9A1, CTSZ, ACAN, FBLN2, THBS1, LGALS1, LOX, PLOD3, MGP, ITIH3, POSTN, ANXA3, TGM2, PCOLCE2, COL6A3, CLEC11A, S100A10, C1QTNF3, LAMC1, LAMB3, P4HA2, INHBE, TGFB3, ANXA1, SEMA3C, VWA1, TNC, SEMA3D, PLOD2, LTBP1, P4HA1, CHAD, COL2A1, CD109, A2M, MFGE8, VTN, ELN, PRELP
